Paper: PMC13798440
Gene lists read by software from the paper's tables and supplementary files (Rummagene). Names were converted to human gene symbols, whatever the organism studied; row order is not kept.

Column: 13048_2026_2296_MOESM4_ESM.xlsx-52Gene-Table_S6_Mutational_Frequency_of_52_Oncogenes_in_TCGA_Ovarian_Cancer_Cohort; 13048_2026_2296_MOESM4_ESM.xlsx-Mut_freq_52_OV-Gene_Symbol
Genes (52): ACVR1 AFF3 APOBEC3B ARHGEF2 ATF3 BAALC BCL11A BCL6 CDKN1A CRYAB CYP19A1 EML4 EPHA2 EPS8 ETS1 FGF19 FHL2 FLT1 FYN GPR132 IGF1R JUN KDR KLF5 LEF1 LMO2 MACC1 MET NFKB2 NTRK2 PARM1 REL RERE RUNX1 SATB1 SERTAD2 SGK1 SLC3A2 SPAG9 SPARC SQSTM1 STAT3 STRA6 TNC TNFRSF1B TP63 TRIB1 VAV3 WNT1 YES1 ZEB1 ZNF521
